Source: Rummagene, which extracts columns of genes from supplementary tables. Genes are given as human symbols even where the study used another organism, and not in the table's order.

Genes (35): NOTCH1 BCL2 TFDP1 PDK4 BMF ZNF304 PIK3CA STK11 E2F1 BRMS1 TLE1 ANKRD13C CEACAM5 NTRK2 DAPK2 AKT1 SIK1 CRYBA1 ITGB1 MYBBP1A CEACAM6 MTOR TLE5 PTRH2 ITGA5 IKBKG TSC2 SNAI2 CHEK2 PIK3R3 PTK2 MAP3K7 SRC MCL1 CAV1
Column: 11060_2024_4781_MOESM4_ESM.xls-Supplementary_table-REACTOME_anoikis-related_genes_ARGs

Paper: PMC11447114
